Paper: PMC9854214
Gene lists read by software from the paper's tables and supplementary files (Rummagene). Names were converted to human gene symbols, whatever the organism studied; row order is not kept.

Column: 40659_2023_Article_412.nxml--Gene
Caption: cDNA and SYBR green master mix (Biofact, Korea) in a total reaction volume of **1**  List of specific primers used in real-time polymerase chain reaction assayAKTPKCJNKP38PI3KMMP2MMP9GAPDH
Genes (6): AKT1, GAPDH, MAPK8, MMP2, MMP9, PRRT2
